Paper: PMC5899396
Gene lists read by software from the paper's tables and supplementary files (Rummagene). Names were converted to human gene symbols, whatever the organism studied; row order is not kept.

Column: 13287_2018_850_MOESM4_ESM.docx-2-Name
Caption: PEI-EVs + hGMSCs group compared to the hGMSCs group (false discovery rate (FDR) = 8.1**4**  Table S1. The differential gene expression between 3D-PLA+ EVs + hGMSCs and 3D-PLA+ PEI-EVs + hGMSCs compared with hGMSCs is given as expression value and fold change expressed in logarithm with base 2 (FC Log2). Gene ontology (GO) processes indicate the gene classification in the “regulation of ossification” and “ossification”. Instead, the statistical significance is indicated by the false discovery rate (FDR), q values ≤ 0.05 were considered statistically significant. Table S2. The differential gene expression between 3D-PLA+ EVs + hGMSCs and 3D-PLA+ PEI-EVs + hGMSCs compared with hGMSCs is given as expression value and fold change expressed in logarithm with base 2 (FC Log2). Gene ontology (GO) processes indicate the gene classification in the “regulation of osteoblast differentiation” and “osteoblast differentiation”. Instead, the statistical significance is indicated by the false discovery rate (FDR), q values ≤ 0.05 were considered statistically significant. Table S3. The differential gene expression between 3D-PLA+ EVs + hGMSCs and 3D-PLA+ PEI-EVs + hGMSCs compared with hGMSCs is given as expression value and fold change expressed in logarithm with base 2 (FC Log2). The statistical significance is indicated by the false discovery rate (FDR), q values ≤ 0.05 were considered statistically significant. Table S4. The differential gene expression in 3D-PLA+ PEI-EVs + hGMSCs compared with hGMSCs is given in fold change expressed in logarithm with base 2 (FC Log2). The statistical significance is indicated by the false discovery rate (FDR), q values ≤ 0.05 were considered statistically significant. (DOCX 59 kb)
Genes (31): ASF1A, BCAP29, BMP2, BMP2K, BPNT2, CCDC47, CHRDL1, ERCC2, FAM20C, FHL2, HDAC7, HIRA, ID3, IFT80, JAG1, LEP, MEF2C, MINPP1, MYBBP1A, PDLIM7, PEX7, RHOA, RPL38, SFRP1, SIX2, SMAD1, SNAI1, SOX9, SUCO, TOB2, TWSG1

Column: 13287_2018_850_MOESM4_ESM.docx-3-Name
Genes (19): ASF1A, BCAP29, BMP2, CCDC47, FAM20C, FHL2, HDAC7, HIRA, ID3, IFT80, JAG1, MEF2C, MYBBP1A, PDLIM7, SFRP1, SMAD1, SNAI1, SUCO, TWSG1

Column: 13287_2018_850_MOESM4_ESM.docx-4-Name
Genes (15): BMP2, COMMD1, FGFR1, LTBR, MAPK1, MAPK14, NCOA3, RUNX2, SEMA7A, SMAD1, SMARCB1, SREBF1, SREBF2, TGFBR1, TLR4

Column: 13287_2018_850_MOESM4_ESM.docx-5-Name
Genes (20): ACTB, CCN2, CD44, COL4A2, CTNNA1, CTNNB1, GAPDH, ITGA3, ITGA6, ITGAV, ITGB5, LAMA1, LAMA3, LAMB3, LAMC1, SPARC, THBS2, TIMP3, TNC, VCAN
